Gene lists read by software from the paper's tables and supplementary files (Rummagene). Names were converted to human gene symbols, whatever the organism studied; row order is not kept.

Genes (6): FH, SDHA, SDHB, SDHC, SDHD, VHL
Column: CAM4-13-e7358.nxml-TABLE_2-Gene

Paper: PMC11167604
